Paper: PMC4112778
Source: Rummagene, which extracts columns of genes from supplementary tables. Genes are given as human symbols even where the study used another organism, and not in the table's order.

Column: bonejointres-03-236.nxml--Gene
Caption: Genes in the current studyCDH11TNFRSF11BRUNX2POSTNALPWNT5ALEF1HSPA5FOSp21
Genes (9): HSPA5, WNT5A, POSTN, CDH11, LEF1, FOS, TCEAL1, RUNX2, TNFRSF11B
